Gene lists read by software from the paper's tables and supplementary files (Rummagene). Names were converted to human gene symbols, whatever the organism studied; row order is not kept.

Genes (6): SP1, SP2, SP3, SP4, SP5, SP6
Column: v1.xml-Table_2-CodeSP

Paper: PMC13565887
